Paper: PMC8416371
Gene lists read by software from the paper's tables and supplementary files (Rummagene). Names were converted to human gene symbols, whatever the organism studied; row order is not kept.

Column: ECAM2021-7567025.nxml--Gene_name
Caption: CTNNB1, EGFR, SP1, ESR1, CXCL8, MYC, IL1B, JAK2, IL2, IL4, SMAD3, STAT1, and NR3C1 (**Table 1**)  Hub genes in the PPI networkJUNMAPK1TNFPIK3CARELAAKT1TP53FOSSRCIL6MAPK14MAPK8VEGFACTNNB1EGFRSP1ESR1CXCL8MYCIL1BJAK2IL2IL4SMAD3STAT1NR3C1
Genes (26): JAK2 IL1B STAT1 JUN NR3C1 AKT1 MAPK1 SP1 FOS SMAD3 VEGFA IL6 ESR1 EGFR MAPK14 CTNNB1 MAPK8 IL2 MYC SRC IL4 PIK3CA TNF TP53 CXCL8 RELA
